Paper: PMC10979842
Source: Rummagene, which extracts columns of genes from supplementary tables. Genes are given as human symbols even where the study used another organism, and not in the table's order.

Column: media-1.xlsx-edgeR_killi-BLAST_human_name
Genes (350): AANAT ABAT ABCC1 ABCC5 ABCG4 ABHD2 ABI1 ABI2 ABI3BP ABLIM3 ADCY8 ADCYAP1R1 AIF1 ALDH3A1 ALDOC ANKRA2 ANTXR2 ANXA2 ANXA5 AQP1 AR ARAF ARPP21 ASPHD1 ATP2A1 BAIAP3 BDNF BGN BLNK BMAL1 C1GALT1 CAB39L CACFD1 CACNA1B CAPG CCDC28A CCDC88B CCDC88C CCK CCND2 CD9 CDO1 CDR2L CEBPD CEP131 CERS2 CHL1 CHP2 CHST5 CIART CITED1 CLOCK CLU COL1A1 COL1A2 COL23A1 COLQ CPAMD8 CPLX4 CRABP2 CRIP1 CRLF1 CRLF3 CSF1R CSRP2 CTSC CTSD CUL9 CYGB CYP24A1 CYP27C1 CYP3A4 DAB2 DCHS2 DCT DDC DDX17 DGAT2 DHRSX DHX58 DIO3 DNAI1 DSP DUS2 EEPD1 EFNA1 EGFR EIF4E3 EML3 ENOX1 ENTPD1 EPYC ERC2 ERF ERGIC1 ERN1 ETV6 FABP7 FAIM2 FBXO42 FBXO46 FBXW4 FBXW9 FCHO1 FOSB FST GABARAPL2 GABRA3 GABRB1 GABRR1 GAS1 GAS6 GATM GLCCI1 GNG13 GNS GPR37 GPSM1 GRB10 GRK1 GRM2 GSN GTF2A2 GUCA1B GYG1 H1-0 H1-4 H1-5 H2BC7 HCK HELZ2 HENMT1 HEPACAM HES1 HLF HSPB1 HTRA1 ID2 IFFO2 IFI27L1 IFI44L IFIH1 IGF2BP1 IGF2BP3 INPP5J INS IPPK IQGAP1 IRF4 ITGB5 ITPRID2 KCNIP2 KCNK1 KCNK3 KIF1C KRT18 KRT8 L3MBTL1 LARGE1 LCP1 LINGO1 LMO1 LOXL1 LRAT LRRC75B MALRD1 MANEAL MAP4K2 MARF1 MCMBP MED4 MEX3A MFRP MINPP1 MOB3A MOV10 MSN MTMR1 MYL9 MYO1C MYRIP NACC2 NBL1 NDRG1 NECAP2 NEMP1 NEURL1 NFASC NFILZ NFKB2 NHERF2 NHSL2 NID2 NIN NINJ1 NPAS2 NPY2R NRP2 NTN4 NUP210 NXNL1 OCA2 OGN OPN1LW P2RY2 P3H2 PACC1 PAFAH1B2 PANX1 PARP12 PCDH15 PCDHGA12 PDCL3 PDK2 PDLIM2 PDLIM7 PDZRN4 PFKP PIP4K2C PITPNC1 PKIG PLA2G7 PLCH2 PLEKHG3 PLP1 PLPP2 PLPP3 PLTP PMP22 PNPLA2 POLM PPAT PPCS PPEF2 PPM1E PPP1R12B PPP1R3C PPT1 PRDM16 PRELP PRICKLE2 PRKACB PRPH PTGS2 PTPRC PTPRN PZP RAB24 RABGGTB RAD51D RANBP10 RASAL2 RASSF7 RASSF8 RBM38 RBM47 RBP1 RBP3 RBP4 RCBTB1 RD3 RDH16 RECQL REEP5 RGMB RHBDD3 RHEB RHOG RIN2 RLBP1 RNF182 RNF19B RNF213 RPE65 RSAD2 SACK1D SACS SALL3 SAPCD2 SBSPON SCAP SCO2 SEPTIN7 SERINC3 SETD6 SH3GLB2 SHROOM2 SLC10A1 SLC12A2 SLC12A4 SLC16A1 SLC22A6 SLC24A5 SLC25A30 SLC27A6 SLC30A6 SLC31A2 SLC5A8 SLC67A2 SLC7A11 SNCA SNCG SNX16 SPATA20 SPSB3 SQSTM1 SSBP2 ST3GAL2 STAT1 STAT3 STAT6 STK33 STK38 SYNGR1 SYNPO2L SYT2 SYTL2 TATDN1 TCEA2 TENT5A TENT5B TESK1 TGFB3 TM6SF2 TMEM47 TMOD4 TNFRSF19 TP53INP2 TRIM25 TSC22D3 TSG101 TTC27 TTC28 TWSG1 TYR TYRP1 UBAP1L UBE3A USE1 USP54 VAT1L VIL1 VPS52 WBP2 YPEL1 ZER1 ZFP36L1 ZNF317 ZNF503 ZNFX1

Column: media-1.xlsx-edgeR_killi-consensus_gene_name
Genes (384): AANAT ABAT ABCC1 ABCC5 ABCG4 ABHD2 ABI1 ABI2 ABI3BP ABLIM3 ADCY8 ADCYAP1R1 AIF1 ALDH3A1 ALDOC ANKRA2 ANKRD22 ANTXR2 ANXA2 ANXA5 AP2A1 APOE AQP1 AR ARAF ARPP21 ASPHD1 ATP2A1 B2M BAIAP3 BDNF BGN BLNK BMAL1 C1GALT1 C4B CA12 CAB39L CACFD1 CACNA1B CAPG CCDC181 CCDC28A CCDC88B CCDC88C CCK CCND2 CCNP CD74 CD9 CDO1 CDR2L CEBPD CEP131 CERS2 CHAC1 CHL1 CHP2 CHST5 CIART CITED1 CLOCK CLU CNFN COL1A1 COL1A2 COL23A1 COLQ CPAMD8 CPLX4 CRABP2 CRIP1 CRLF1 CRLF3 CSF1R CSRP2 CTSC CTSD CUL9 CXCL12 CYGB CYP24A1 CYP27C1 CYP3A4 DAB2 DCHS2 DCT DDC DDX17 DGAT2 DHRSX DHX58 DIO3 DNAI1 DSP DUS2 EEPD1 EFNA1 EGFR EIF4E3 EML3 ENOX1 ENTPD1 EPYC ERC2 ERF ERGIC1 ERN1 ETV6 F11R FABP7 FAIM2 FBXO42 FBXO46 FBXW4 FBXW9 FCHO1 FOSB FST GABARAPL2 GABRA3 GABRB1 GABRR1 GAS1 GATM GLCCI1 GLTPD2 GNG13 GNS GPR37 GPSM1 GRB10 GRK1 GRM2 GSN GTF2A2 GUCA1B GYG1 H1-0 H1-4 H1-5 H2BC7 HCK HDAC11 HELZ2 HENMT1 HEPACAM HES1 HLA-DPB1 HLF HPS4 HSPB1 HSPB6 HTRA1 ID2 IFFO2 IFI27L1 IFI44L IFIH1 IFNAR1 IGF2BP1 IGF2BP3 INPP5J INS IPPK IQGAP1 IRF4 ITGB5 ITPRID2 KCNIP2 KCNK1 KCNK3 KIF1C KRT18 KRT8 L3MBTL1 LARGE1 LCP1 LEFTY2 LINGO1 LMO1 LOXL1 LRAT LRRC75B MAGIX MALRD1 MANEAL MAP4K2 MARF1 MCMBP MED4 MEX3A MFRP MINPP1 MOB3A MOV10 MSN MTMR1 MYL9 MYO1C MYRIP NACC2 NBL1 NDRG1 NECAP2 NEMP1 NEURL1 NFASC NFILZ NFKB2 NHERF2 NHSL2 NID2 NIN NINJ1 NPAS2 NPY2R NRP2 NTN4 NUP210 NXNL1 OCA2 OGN OPN1LW OPTN P2RY2 P3H2 PACC1 PAFAH1B2 PANX1 PCDH15 PCDHGA12 PDCL3 PDK2 PDLIM2 PDLIM7 PDZRN4 PFKP PIP4K2C PITPNC1 PKIG PLA2G7 PLCH2 PLEKHG3 PLP1 PLP2 PLPP2 PLPP3 PLTP PMEL PMP22 PNPLA2 POLM PPAT PPCS PPEF2 PPM1E PPP1R12B PPP1R3C PPT1 PRDM16 PRELP PRICKLE2 PRKACB PROCA1 PROS1 PRPH PTGS2 PTPRC PTPRN PTTG1IP PZP RAB24 RABGGTB RAD51D RANBP10 RASAL2 RASSF7 RASSF8 RBM38 RBM47 RBP1 RBP3 RBP4 RCBTB1 RD3 RDH16 RECQL REEP5 RGMB RGR RHBDD3 RHEB RHOG RIN2 RLBP1 RNF182 RNF19B RNF213 RP1L1 RPE65 RSAD2 RSPO4 SACK1D SACS SALL3 SAPCD2 SBSPON SCAP SCO2 SELENOP SEPTIN7 SERINC3 SETD6 SH3GLB2 SHROOM2 SLC10A1 SLC12A2 SLC12A4 SLC16A1 SLC22A6 SLC24A5 SLC25A30 SLC27A6 SLC30A6 SLC31A2 SLC5A8 SLC67A2 SLC7A11 SNCA SNCG SNX16 SPATA20 SPSB3 SQSTM1 SSBP2 ST3GAL2 STAT1 STAT3 STAT6 STK33 STK38 STRA6 SYNGR1 SYNPO2L SYT2 SYTL2 TATDN1 TCEA2 TENT5A TENT5B TESK1 TGFB3 TM6SF2 TMEM47 TMEM72 TMOD4 TNFRSF19 TP53INP2 TRIM25 TSC1 TSC22D3 TSG101 TTC27 TTC28 TWSG1 TYR TYRP1 UBAP1L UBE3A UBXN11 USE1 USP54 VAT1L VIL1 VPS52 WBP2 YPEL1 ZER1 ZFP36L1 ZNF317 ZNF503 ZNFX1 ZP3

Column: media-3.xlsx-Rods-gene_short_name
Genes (191): ABI3BP ACACA ACAT2 ACSL6 ADIPOR2 ADPRHL1 AGAP1 AHCYL2 ANKS1B ARG2 ATP5F1C ATP5MG ATP5PD ATP5PF AVPI1 BDH2 CA2 CANX CASZ1 CDCP2 CDKN1A CEBPZ CLCN3 CLU CLUL1 COX4I1 COX6A1 COX7B2 COX8A COXFA4 CROT CRX CS CTDSP2 DCAF12 DDAH2 DDX21 DGKD DLG3 EIF5 FABP3 FASN FDFT1 FKBP5 FOSL2 FOXO3B FTL FYB1 GAMT GAREM2 GCH1 GMIP GNG8 GUCA1A GUCA1B H1-0 HMGA1 HSD11B2 HSPA1A HSPB6 HUNK INSIG1 ITGB2 ITM2A JADE2 KCNB2 KIAA1614 LAMP1 LAPTM4B LBH LDHA LIMA1 LRTM2 MAF1 MICOS10 MKNK2 MOB4 MYO3A NDUFA13 NDUFA2 NDUFA7 NDUFB9 NDUFC2 NDUFS5 NECAB2 NEO1 NPAS2 NR4A3 NSG2 P4HA2 PDE8B PDZRN4 PLEKHB1 PNRC2 PPP2R3A PPT2 PRRT3 PTS RACK1 RD3 REEP6 RGS9BP RHO RIMKLA RPL10 RPL11 RPL12 RPL13A RPL14 RPL17 RPL18 RPL18A RPL21 RPL22L1 RPL23 RPL23A RPL24 RPL26 RPL27 RPL27A RPL28 RPL30 RPL31 RPL32 RPL34 RPL35 RPL35A RPL36 RPL36A RPL37 RPL39 RPL4 RPL6 RPL7 RPL7A RPL8 RPL9 RPLP1 RPLP2 RPS11 RPS12 RPS13 RPS14 RPS15 RPS15A RPS16 RPS17 RPS18 RPS19 RPS2 RPS20 RPS21 RPS23 RPS24 RPS25 RPS26 RPS27A RPS28 RPS3 RPS3A RPS4X RPS6 RPS6KA2 RPS7 RPS8 RPS9 SCG3 SEC14L3 SERINC1 SHC1 SIK1 SLC25A6 SLC38A10 SLC3A2 SLIRP SNRPG SPHKAP SREBF1 SREBF2 STK40 SUN5 TLL1 TMEM147 TSC22D3 TUBA1C UBA52 WBP2 YBX1 ZBTB4 ZNHIT3 ZSWIM5

Column: media-3.xlsx-Amacrine-gene_short_name
Genes (147): ANKS1B ARHGEF9 ATP5MG ATP5PD ATP5PF BOC BSG CCDC88B CCNG1 CEBPZ CFL1 CIRBP COX4I1 COX7B2 COX8A CREBRF CRY1 CTDSP2 DDX21 DPY30 DYNLL1 EEF2K EIF5 FABP3 FKBP5 FYB1 GAREM2 GJC1 GMPR GNG8 GUCY1A2 H1-0 HELZ2 HMGA1 HMGN3 HP1BP3 HSP90AB1 HSPA1A ITM2A JADE2 KLF9 KLHL29 LAMP1 LAPTM4A LUZP2 MICOS10 MIF MOB4 MRPL27 NDRG4 NDUFA11 NDUFA13 NDUFA2 NDUFA5 NDUFA7 NDUFB4 NDUFB6 NDUFC2 NDUFS5 NKIRAS1 PALM2AKAP2 PCSK2 PLAAT5 PPT2 RACK1 RHBDL3 RPL10 RPL11 RPL12 RPL13A RPL14 RPL17 RPL18 RPL18A RPL21 RPL22L1 RPL23 RPL23A RPL24 RPL26 RPL27 RPL27A RPL28 RPL3 RPL30 RPL31 RPL32 RPL34 RPL35 RPL35A RPL36 RPL36A RPL37 RPL39 RPL4 RPL6 RPL7 RPL7A RPL8 RPLP0 RPLP1 RPLP2 RPS10 RPS11 RPS12 RPS13 RPS14 RPS15 RPS15A RPS16 RPS17 RPS18 RPS19 RPS20 RPS21 RPS23 RPS24 RPS25 RPS26 RPS27A RPS28 RPS3 RPS3A RPS4X RPS6 RPS8 RPS9 SAMD12 SCLY SERINC1 SLC25A6 SLC4A3 SLIRP SNRPG SPOCK3 STX1A SYBU TANGO6 TMEM14A TOMM7 TSC22D3 UBA52 UQCRB UQCRH UQCRQ WBP2 ZBTB4
